Paper: PMC6817816
Gene lists read by software from the paper's tables and supplementary files (Rummagene). Names were converted to human gene symbols, whatever the organism studied; row order is not kept.

Column: 41598_2019_Article_51864.nxml--Gene_Implicated
Caption: to the previously identified SNP using high resolution melt (HRM) analysis. DNA samples from 14**3**  List of rare SNPs that were identifiedITGAMIRF5ETS1TNIP1UBE2L3BLK
Genes (7): BLK, ETS1, IRF5, ITGAM, TEAD1, TNIP1, UBE2L3
